Paper: PMC11614314
Gene lists read by software from the paper's tables and supplementary files (Rummagene). Names were converted to human gene symbols, whatever the organism studied; row order is not kept.

Column: Supplementary_material-Suppl.2-s2.docx-0-Gene
Genes (12): LCN2, SERPINB5, IFI27, COL17A1, CD44, ANXA1, CD55, LYZ, KRT18, CEACAM6, ITGB4, PDZK1IP1
